Paper: PMC7373787
Gene lists read by software from the paper's tables and supplementary files (Rummagene). Names were converted to human gene symbols, whatever the organism studied; row order is not kept.

Column: Table_1.DOCX-0-Gene_symbol
Caption: of 13,057 DEGs, and the top 250 significant DEGs were considered for further studies (**Supplementary Table S1**)  Click here for additional data file
Genes (189): AAK1 ABCE1 ABLIM1 ADD1 ALG5 ANKRD50 ASNSD1 BLVRA BOLA3 BORCS7 BRD4 BRK1 BTF3L4 C15orf61 C3orf38 CAMK1D CBFB CBX5 CD22 CD48 CD86 CDKN2C CEP350 CEP85L CGRRF1 CHCHD1 CHD2 CHD9 CIAO2A CLOCK CMC2 CNIH1 COPS9 COQ2 COX6A1 COX7A2 CPD CRIPT CTDSPL2 DAPP1 DCTN4 DDX21 DENND1B DNAJB14 DUSP28 DYNLL1 EFR3A ELMO2 ELOC EPG5 EZR FAM76B FANCF FBXO28 FBXO30 FHIP2A FOXN2 FREY1 GAB1 GGCX GLG1 GMCL1 GMFB GOLGA7 GOLM2 GOLT1B GPATCH2L GPR171 GSTO1 GTF2A1 HAPSTR1 HERC1 HEXA HIVEP2 HNMT HOPX HS2ST1 HSBP1 HTRA2 HYLS1 IMPA1 IRAK3 KAT6A KATNBL1 KCTD12 KMT2A LARP1 LATS2 LCORL LEPROTL1 LOC102724250 LPAR6 LY96 LYPLA1 LYSMD3 MALSU1 MAP3K1 MDM2 MED13 MED31 METTL22 MFNG MGST3 MIB1 MPP7 MROH1 MRPL43 MS4A6A MS4A7 MTHFD2 MYBL1 MYCBP2 MYH9 NAA38 NANP NCOA3 NCOA7 NDUFA6 NIPSNAP3A NXT2 OSTC OSTM1 PARP14 PARP8 PDE3B PDZD11 PIK3C2A POLR1H POM121C PRDX4 PSMD10 PTAR1 PTRHD1 RAB27B RANBP2 RAP1B RBM6 RBPJ RCHY1 RCOR3 RHOT1 RLIG1 RNASEH2C RO60 SAR1B SCAMP1 SELENOS SERP1 SETD4 SFR1 SHLD1 SIK3 SLC30A1 SMIM13 SMIM19 SP3 SPTAN1 SRSF10 STARD3NL SUB1 TBC1D23 TFEC THAP12 TIMM8B TLN1 TMED5 TMEM167A TMEM167B TMEM50B TMTC3 TMX1 TOMM5 TP53RK TRAM1 TRIAP1 TRIQK TXNDC17 UBE2N UQCR11 VAMP7 WASF2 WNK1 YPEL5 YTHDF3 ZC3H13 ZCCHC7 ZFAND2A ZMPSTE24 ZNHIT3
